Paper: PMC9578235
Gene lists read by software from the paper's tables and supplementary files (Rummagene). Names were converted to human gene symbols, whatever the organism studied; row order is not kept.

Column: 12931_2022_Article_2207.nxml--Gene
Caption: Master Mix was purchased from Takara, Japan. The primer sequences are shown in Table **1**  Primer sequences used for RT-qPCRFOXO1IRF4IL-9IRF1Spi1BATFmiR-493-5pU6β-actin
Genes (5): BATF, IL9, IRF4, IRF1, FOXO1
